Paper: PMC3623684
Gene lists read by software from the paper's tables and supplementary files (Rummagene). Names were converted to human gene symbols, whatever the organism studied; row order is not kept.

Column: v1.xml-TABLE_I-Unnamed_10
Genes (34): ABL2, ASTN1, BRINP2, CACNA1E, COP1, COPA, DNM3, EDEM3, GPA33, HMCN1, KIFAP3, LAMC1, LHX4, MROH9, NCF1, NME7, NOS1AP, NUF2, PAPPA2, PBX1, PIGC, PLA2G4A, PRRC2C, RABGAP1L, RCSD1, RNASEL, SDHC, SEC16B, SLC9C2, TBX19, TDRD5, TNR, UCK2, XPR1
